Gene lists read by software from the paper's tables and supplementary files (Rummagene). Names were converted to human gene symbols, whatever the organism studied; row order is not kept.

Genes (118): ABCA9, ADM, ANKRD29, ASGR2, ATF3, ATP6V1B2, B3GNT5, B4GAT1, BAALC, BCL2A1, C22orf42, CA2, CASS4, CBS, CCL20, CCR2, CCRL2, CD101, CDKN1A, CDKN2B, CLEC10A, CLEC4C, CORIN, CSF1R, CSF2, CTSL, CXCL2, CXCL3, CXCL8, DNAJB5, DUSP10, ETS2, F3, FAM216B, FCN1, FN1, FNIP2, FOSL1, FTL, G0S2, GEM, GJB2, GLA, GNPDA1, GPRC5A, HEY1, HSD17B14, IL10, IL36RN, IL6, INHBA, KIAA1614, KLF10, LAMP1, LIF, LRRK2, LTBP2, MAFF, MAML3, MEGF9, MMP1, MNMIP1, MPEG1, MS4A6A, MYEOV, NCS1, NEU1, NEU4, NFXL1, NRIP3, OLIG1, OLIG2, OSGIN1, PC, PI3, PIM3, PKIB, PLAU, PLAUR, PLEK, PLIN2, PPIF, PPP1R15A, PROS1, PTGFRN, PTGR1, PTGS2, RAB20, RAB3D, RAB3IL1, RAB42, RAI14, RET, RHBDL2, RNASE6, RRAD, S1PR3, SCAMP5, SCNN1A, SDC4, SDCBP, SERPINB2, SGK1, SLC3A2, SOWAHC, SPHK1, SPINK1, STARD8, STRIP2, TFRC, TGM5, TM6SF1, TMEM170B, TNFRSF11A, TXN, TXNRD1, VASH1, VCAN
Column: mmc2.xlsx-Foglio1-Table_S1_List_of_the_commonly_modulated_genes_after_4h_and_24h_with_the_three_fungal_species_with_the_relative_function_Related_to_figure_2
Caption: Table 2. List of the commonly modulated genes after 4 h and 24 h with the three fungal species with the relative function

Genes (106): ABCA9, ADM, ANKRD29, ASGR2, ATP6V1B2, B3GNT5, B4GAT1, BAALC, C22orf42, CA2, CASS4, CBS, CCL20, CCL3, CCL3L1, CCRL2, CDKN1A, CDKN2B, CLEC10A, CLEC4C, CORIN, CSF1R, CSF2, CTSL, DNAJB5, DUSP10, ETS2, F3, FAM216B, FCN1, FN1, FNIP2, FOSL1, FTL, G0S2, GJB2, GLA, GNPDA1, HEY1, HSD17B14, IL10, IL36RN, IL6, INHBA, KIAA1614, LAMP1, LIF, LRRK2, LTBP2, MAML3, MEGF9, MMP1, MNMIP1, MPEG1, MS4A6A, MYEOV, NCS1, NEU1, NFXL1, NRIP3, OLIG1, OLIG2, OSGIN1, PC, PI3, PIM3, PKIB, PLAU, PLAUR, PLEK, PLIN2, PROS1, PTGFRN, PTGR1, PTGS2, RAB20, RAB3D, RAB3IL1, RAB42, RAI14, RET, RHBDL2, RNASE6, RRAD, S1PR3, SCAMP5, SCNN1A, SDC4, SDCBP, SERPINB2, SGK1, SLC3A2, SOWAHC, SPHK1, SPINK1, STARD8, STRIP2, TFRC, TGM5, TM6SF1, TMEM170B, TNFRSF11A, TXN, TXNRD1, VASH1, VCAN
Column: mmc2.xlsx-Foglio1-Unnamed_1
Caption: Table 2. List of the commonly modulated genes after 4 h and 24 h with the three fungal species with the relative function

Genes (86): A2ML1, ABHD17C, ABL2, ADGRB1, ADORA2B, ATP6V0D2, ATP6V1A, ATP6V1H, BCAT1, CAV1, CD109, CD163, CDC42EP3, CEMIP, COL4A2, COLEC12, CORO1C, DAB2, DMBX1, DRGX, EPAS1, EPS8, FAM151B, FAM216B, FGFR1, FZD4, GAS2L3, GLMP, GNPDA1, GPNMB, HS3ST2, HTRA4, IRAK1, ITGA7, JAKMIP2, KRT80, LGALS3, LHFPL2, LPL, MET, MFAP5, MGAT1, MMP1, MNMIP1, MRAS, NGFR, NKD2, NLN, NPC1, NSMAF, OLFML2B, OTOA, OTUB2, PMP22, PPARG, PPARGC1A, PTGR1, RRAGD, SCIN, SDS, SDSL, SH3BP5, SLC22A14, SLC25A34, SLCO2B1, SORCS2, SPHK1, SPIRE1, ST18, ST3GAL6, STARD8, STRIP2, TBC1D2, TDO2, TDRD9, TLR5, TM4SF19, TMEM273, TMEM38B, TMT1B, TNFSF14, TPRA1, TRMT5, TYMS, WNT9A, ZFYVE16
Column: mmc1.xlsx-4h_upregulated_genes-A_fumigatus_unique_genes
Caption: Table 1. Analysed and filtered RNA-Seq data of human PBMCs stimulated with A. fumigatus, C. albicans, or R. oryzae each compared to unstimulated cells (Log2FoldChange and adjusted p-value). Genes differentially regulated for any of the fungi compared to unstimulated cells (Log2FC >1 or <−1 and adjusted p-value <0.05) were separated using a Venn analysis to identify shared and species specific differentially regulated genes (Log2FC >0.9 or <−0.9 and adjusted p-value <0.05)

Genes (85): A2ML1, ABHD17C, ABL2, ADGRB1, ADORA2B, ATP6V0D2, ATP6V1A, ATP6V1H, BCAT1, CAV1, CD109, CD163, CDC42EP3, CEMIP, COL4A2, COLEC12, CORO1C, DAB2, DMBX1, DRGX, EPAS1, EPS8, FAM151B, FAM216B, FGFR1, FZD4, GAS2L3, GLMP, GNPDA1, GPNMB, HS3ST2, HTRA4, IRAK1, ITGA7, JAKMIP2, KRT80, LGALS3, LHFPL2, LPL, MET, MFAP5, MGAT1, MMP1, MNMIP1, MRAS, NGFR, NKD2, NLN, NPC1, NSMAF, OLFML2B, OTOA, OTUB2, PMP22, PPARG, PPARGC1A, PTGR1, RRAGD, SCIN, SDS, SDSL, SLC22A14, SLC25A34, SLCO2B1, SORCS2, SPHK1, SPIRE1, ST18, ST3GAL6, STARD8, STRIP2, TBC1D2, TDO2, TDRD9, TLR5, TM4SF19, TMEM273, TMEM38B, TMT1B, TNFSF14, TPRA1, TRMT5, TYMS, WNT9A, ZFYVE16
Column: mmc1.xlsx-4h_upregulated_genes-Unnamed_1

Genes (42): AK4, ANKRD66, ARNT2, ARRDC4, B3GNT5, BAALC, BASP1, CCL2, CCL7, CFAP99, CHST7, CREG1, CSF3, E2F7, ELOVL7, FERMT2, FNIP2, GJA3, GSDME, IL1A, IL1RN, IL36RN, IRAK2, ITGB8, KMO, LAMB3, MMP19, NCR3LG1, NEURL3, NQO1, NRIP3, PLPP3, RASGEF1B, RHCG, SERPINB2, SLC1A3, SPINK1, TMEM217, TNFSF15, TNIP3, TXNRD1, ZC3H12C
Column: mmc1.xlsx-4h_upregulated_genes-A_fumigatus_C_albicans_shared_genes

Genes (42): AK4, ANKRD66, ARNT2, ARRDC4, B3GNT5, BAALC, BASP1, CCL2, CCL7, CHST7, CREG1, CSF3, E2F7, ELOVL7, FERMT2, FNIP2, GJA3, GSDME, IL1A, IL1RN, IL36RN, IRAK2, ITGB8, KMO, LAMB3, MMP19, NCR3LG1, NEURL3, NQO1, NRIP3, PLPP3, RASGEF1B, RHCG, SERPINB2, SLC1A3, SOD2, SPINK1, TMEM217, TNFSF15, TNIP3, TXNRD1, ZC3H12C
Column: mmc1.xlsx-4h_upregulated_genes-Unnamed_10

Genes (39): ATF3, BCL2A1, CA2, CCL20, CCRL2, CSF2, CTSL, CXCL2, CXCL3, CXCL8, ETS2, F3, FOSL1, G0S2, GEM, GJB2, GLA, GPRC5A, HEY1, IL10, IL6, INHBA, KLF10, LIF, MAFF, MYEOV, NEU4, OLIG1, OLIG2, OSGIN1, PLAU, PLAUR, PLEK, PPIF, PPP1R15A, PTGS2, RAB20, RRAD, TXN
Column: mmc1.xlsx-4h_upregulated_genes-A_fumigatus_C_albicans_R_oryzae_shared_genes; mmc1.xlsx-4h_upregulated_genes-Unnamed_19

Genes (57): ABCB9, ACTN2, ANKRD29, ANKRD33, ARMCX1, ARSI, ASAH1, AVPI1, BLVRB, BRI3, CILP2, COL15A1, CSTB, CTH, CTSD, CTSV, DDIT3, EGR2, FABP5, FAH, FFAR1, FOSB, FRRS1, FTL, FUT1, GPR22, HES1, HES4, HSD3B7, HSPA2, LYSET, MELTF, NEU1, NMB, OAT, PDE2A, PHACTR1, PKD2L1, PLBD2, PLIN2, PRKAG2, RAB3IL1, RASD2, RBKS, RENBP, RUSC2, SEC14L2, SGK1, SH2D6, SLAMF9, SLC6A8, SNAPC1, SPAG5, SPRY2, SQSTM1, TCEAL9, UAP1L1
Column: mmc1.xlsx-4h_upregulated_genes-A_fumigatus_R_oryzae_shared_genes

Genes (58): ABCB9, ACTN2, ANKRD29, ANKRD33, ARMCX1, ARSI, ASAH1, AVPI1, BLVRB, BRI3, CILP2, COL15A1, CSTB, CTH, CTSD, CTSV, DDIT3, EGR2, FABP5, FAH, FFAR1, FOSB, FRRS1, FTL, FUT1, GPR22, HES1, HES4, HSD3B7, HSPA2, LYSET, MELTF, NEU1, NMB, OAT, PDE2A, PHACTR1, PKD2L1, PLBD2, PLIN2, PRKAG2, RAB3IL1, RASD2, RBKS, RENBP, RUSC2, SEC14L2, SGK1, SH2D6, SLAMF9, SLC6A8, SNAPC1, SPAG5, SPRY2, SQSTM1, TBC1D7, TCEAL9, UAP1L1
Column: mmc1.xlsx-4h_upregulated_genes-Unnamed_28

Genes (395): ABCA6, ABCB5, ABTB2, ACO1, ACOD1, ACSL1, ACSL5, ACTA2, ADA, ADAD2, ADAM17, ADAM19, ADAMTS14, ADAR, ADGRE1, ADPRH, ADTRP, AGRN, AMOTL2, AMPD3, ANO5, ANXA5, APOBEC3A, APOBEC3B, APOL1, APOL6, APOO, AQP9, ARID5A, ATP10A, ATP13A3, ATP2B1, B3GNT2, B4GALT5, BATF, BATF2, BATF3, BCAS1, BCL2L14, BCL3, BCL6, BID, BIRC3, BLZF1, BST2, BUB1, C1QTNF1, C2CD4B, C3, C3AR1, CACNA1A, CAMK1G, CASP5, CCDC181, CCDC194, CCL8, CCM2L, CCR8, CD274, CD38, CD40, CD80, CDC42EP2, CHMP5, CHRNA6, CLDN4, CLEC4E, CLIC4, CMPK2, CNP, COXFA4L3, CPM, CSF1, CSRP2, CXCL1, CXCL10, CXCL13, CXCL5, CXCL6, CYB5R2, CYP19A1, CYP2J2, DCUN1D3, DDX60, DDX60L, DEFB1, DHX58, DLC1, DRAM1, DTX3L, DYNLT1, EBI3, EDN1, EHD1, EHD4, EHF, EIF2AK2, ELL2, EPSTI1, EREG, ERICH3, ETV3L, ETV7, FAP, FAS, FBXO39, FBXO6, FEZ1, FGD2, FGF2, FHDC1, FLT1, FRMD4B, FSD1L, GBP1, GBP3, GBP4, GCH1, GCKR, GGT5, GIMAP4, GNB4, GPR141, GPR155, GPR171, GPR180, GRAMD1A, GREM2, GRINA, GRIP1, HCK, HDX, HECW2, HELB, HELZ2, HERC5, HERC6, HESX1, HPN, HRH1, HS3ST3B1, HSH2D, ICAM1, ICOS, IFI16, IFI35, IFI44, IFI44L, IFI6, IFIH1, IFIT1, IFIT3, IFIT5, IFNGR2, IGFN1, IGSF3, IGSF6, IL12B, IL15RA, IL18, IL19, IL1B, IL27, IL2RA, IL36G, IL4I1, IL7, INSIG1, ISG20, ITGA6, JAG1, JUP, KANK1, KCNA2, KCNA3, KCNJ2, KDSR, KIAA0040, KIAA1217, KITLG, KLF6, KYNU, LACC1, LAD1, LAG3, LAMP3, LAP3, LCP2, LDLR, LHFPL6, LILRA5, LILRB1, LIPA, LPAR1, LRP12, LRRC3, LYN, MACC1, MAMLD1, MAOA, MAP3K20, MAP3K8, MASTL, MCOLN2, MCTP1, MFSD2A, MITF, MLKL, MMP14, MOV10, MSANTD3, MSC, MTF1, MX1, MX2, MYC, N4BP1, NAB1, NAMPT, NBN, NCOA7, NDP, NEXN, NFE2L2, NFKB1, NINJ1, NLRP3, NMI, NR5A2, NRP2, NT5C3A, OAS1, OAS2, OAS3, OASL, OPTN, OR2B11, P2RX4, P2RY2, P2RY6, PANX1, PARP10, PARP11, PARP12, PARP14, PARP9, PDE4B, PDGFB, PDGFRL, PDPN, PDSS1, PERM1, PFKFB3, PHF11, PI3, PI4K2B, PIK3AP1, PIM1, PLAT, PLD1, PLEKHG7, PLSCR1, PLSCR2, PML, PNPLA1, PNPT1, PPM1K, PPP1R3B, PRG4, PRKD2, PSMA6, PSTPIP2, PTGER2, PTGIR, RAPGEF2, RBCK1, RBM43, RGL1, RGMA, RHOU, RIGI, RIN2, RIPK2, RNF144A, RNF144B, RNF175, RNF19B, RNF213, RPA4, RSAD2, RTP4, SAMD9, SAMD9L, SAMSN1, SAMTOR, SAV1, SBNO2, SELL, SEMA3C, SEPTIN10, SERPINA1, SERPINB1, SERPINB9, SFR1, SGPP2, SH3PXD2B, SHFL, SHROOM3, SIGLEC1, SLAMF7, SLC11A2, SLC12A8, SLC18B1, SLC2A12, SLC2A6, SLC30A4, SLC38A5, SLC39A8, SLC7A11, SMPDL3A, SMS, SMTNL1, SOWAHC, SP100, SP110, SP140, SPATC1, SPATS2L, SPSB1, SRC, SSTR2, STAP1, STAT1, STAT2, STOM, TAF4B, TANK, TBC1D12, TBC1D30, TBC1D9, TCAF2, TCF7L2, TDRD7, TFPI2, TICAM1, TIFA, TJP1, TJP2, TLR2, TLR3, TLR7, TM4SF1, TMEM140, TMEM229B, TMEM54, TNC, TNFAIP2, TNFAIP6, TNFAIP8, TNFRSF4, TNFRSF9, TNFSF10, TNFSF8, TNIP1, TNNT2, TOR1B, TRAF1, TRAFD1, TRANK1, TREX1, TRIM14, TRIM21, TRIM25, TRIM36, TRIM5, TRIP10, TTC21A, TTLL10, UBASH3B, UBE2D1, UBE2L6, USP18, WNT5A, WTAP, XAF1, XIRP1, YAP1, YEATS2, YRDC, ZBP1, ZCCHC2, ZDHHC9, ZNF697, ZNFX1, ZNRF1
Column: mmc1.xlsx-4h_upregulated_genes-C_albicans_unique_genes

Genes (394): ABCA6, ABCB5, ABTB2, ACO1, ACOD1, ACSL1, ACSL5, ACTA2, ADA, ADAD2, ADAM17, ADAM19, ADAMTS14, ADAR, ADGRE1, ADPRH, ADTRP, AGRN, AMOTL2, AMPD3, ANO5, ANXA5, APOBEC3A, APOBEC3B, APOL1, APOL6, APOO, AQP9, ARID5A, ATP10A, ATP13A3, ATP2B1, B3GNT2, B4GALT5, BATF, BATF2, BATF3, BCAS1, BCL2L14, BCL3, BCL6, BID, BIRC3, BLZF1, BST2, BUB1, C1QTNF1, C2CD4B, C3, C3AR1, CACNA1A, CAMK1G, CASP5, CCDC181, CCL8, CCM2L, CCR8, CD274, CD38, CD40, CD80, CDC42EP2, CHMP5, CHRNA6, CLDN4, CLEC4E, CLIC4, CMPK2, CNP, COXFA4L3, CPM, CSF1, CSRP2, CXCL1, CXCL10, CXCL13, CXCL5, CXCL6, CYB5R2, CYP19A1, CYP2J2, DCUN1D3, DDX60, DDX60L, DEFB1, DHX58, DLC1, DRAM1, DTX3L, DYNLT1, EBI3, EDN1, EHD1, EHD4, EHF, EIF2AK2, ELL2, EPSTI1, EREG, ERICH3, ETV3L, ETV7, FAP, FAS, FBXO39, FBXO6, FEZ1, FGD2, FGF2, FHDC1, FLT1, FRMD4B, FSD1L, GBP1, GBP3, GBP4, GCH1, GCKR, GGT5, GIMAP4, GNB4, GPR141, GPR155, GPR171, GPR180, GRAMD1A, GREM2, GRINA, GRIP1, HCK, HDX, HECW2, HELB, HELZ2, HERC5, HERC6, HESX1, HPN, HRH1, HS3ST3B1, HSH2D, ICAM1, ICOS, IFI16, IFI35, IFI44, IFI44L, IFI6, IFIH1, IFIT1, IFIT3, IFIT5, IFNGR2, IGFN1, IGSF3, IGSF6, IL12B, IL15RA, IL18, IL19, IL1B, IL27, IL2RA, IL36G, IL4I1, IL7, INSIG1, ISG20, ITGA6, JAG1, JUP, KANK1, KCNA2, KCNA3, KCNJ2, KDSR, KIAA0040, KIAA1217, KITLG, KLF6, KYNU, LACC1, LAD1, LAG3, LAMP3, LAP3, LCP2, LDLR, LHFPL6, LILRA5, LILRB1, LIPA, LPAR1, LRP12, LRRC3, LYN, MACC1, MAMLD1, MAOA, MAP3K20, MAP3K8, MASTL, MCOLN2, MCTP1, MFSD2A, MITF, MLKL, MMP14, MOV10, MSANTD3, MSC, MTF1, MX1, MX2, MYC, N4BP1, NAB1, NAMPT, NBN, NCOA7, NDP, NEXN, NFE2L2, NFKB1, NINJ1, NLRP3, NMI, NR5A2, NRP2, NT5C3A, OAS1, OAS2, OAS3, OASL, OPTN, OR2B11, P2RX4, P2RY2, P2RY6, PANX1, PARP10, PARP11, PARP12, PARP14, PARP9, PDE4B, PDGFB, PDGFRL, PDPN, PDSS1, PERM1, PFKFB3, PHF11, PI3, PI4K2B, PIK3AP1, PIM1, PLAT, PLD1, PLEKHG7, PLSCR1, PLSCR2, PML, PNPLA1, PNPT1, PPM1K, PPP1R3B, PRG4, PRKD2, PSMA6, PSTPIP2, PTGER2, PTGIR, RAPGEF2, RBCK1, RBM43, RGL1, RGMA, RHOU, RIGI, RIN2, RIPK2, RNF144A, RNF144B, RNF175, RNF19B, RNF213, RPA4, RSAD2, RTP4, SAMD9, SAMD9L, SAMSN1, SAMTOR, SAV1, SBNO2, SELL, SEMA3C, SERPINA1, SERPINB1, SERPINB9, SFR1, SGPP2, SH3PXD2B, SHFL, SHROOM3, SIGLEC1, SLAMF7, SLC11A2, SLC12A8, SLC18B1, SLC2A12, SLC2A6, SLC30A4, SLC30A4-AS1, SLC38A5, SLC39A8, SLC7A11, SMPDL3A, SMS, SMTNL1, SOWAHC, SP100, SP110, SP140, SPATC1, SPATS2L, SPSB1, SRC, SSTR2, STAP1, STAT1, STAT2, STOM, TAF4B, TANK, TBC1D12, TBC1D30, TBC1D9, TCAF2, TCF7L2, TDRD7, TFPI2, TICAM1, TIFA, TJP1, TJP2, TLR2, TLR3, TLR7, TM4SF1, TMEM140, TMEM229B, TMEM54, TNC, TNFAIP2, TNFAIP6, TNFAIP8, TNFRSF4, TNFRSF9, TNFSF10, TNFSF8, TNIP1, TNNT2, TOR1B, TRAF1, TRAFD1, TRANK1, TREX1, TRIM14, TRIM21, TRIM25, TRIM36, TRIM5, TRIP10, TTC21A, TTLL10, UBASH3B, UBE2D1, UBE2L6, USP18, WNT5A, WTAP, XAF1, XIRP1, YAP1, YEATS2, YRDC, ZBP1, ZCCHC2, ZDHHC9, ZNF697, ZNFX1, ZNRF1
Column: mmc1.xlsx-4h_upregulated_genes-Unnamed_37

Genes (141): ACAN, ACE, ADM, ADORA2A, ARL5B, BAG1, BTG2, BTG3, C11orf96, C1orf122, C22orf42, CBR3, CCDC71L, CCNA1, CD69, CDK1, CDKN1A, CDKN2B, CES1, CFAP46, CFB, CH25H, CISH, CMTR1, CSRNP1, DDIT4, DDIT4L, DDO, DEPP1, DLL1, DLL4, DNAAF1, DNAJA1, DNAJB4, DRAP1, DUSP5, EIF1B, EXT1, FFAR2, FFAR3, FJX1, FSCN1, FXYD6, GADD45B, GADD45G, GCNT2, GMPR, GPR84, GPRC5B, GRHL1, HAPLN3, HAS1, HCAR2, HCAR3, HLA-DOB, HLX, HSD11B1, HSPA1A, ID2, IER3, IFI27, IFIT1B, IFIT2, IFITM1, IFITM3, IFNB1, IFNG, IL13, IL20, IL22, IL23A, IRF7, ISG15, KCNE1, KLF5, KLHL15, LAMA2, LGALS3BP, LGALS9, LTA, LY6E, LYPD3, MGLL, MMP10, MMP9, MT2A, MUCL1, NAPA, NCF1, NFKBIA, NFKBIZ, NKX3-1, NXT2, OSM, OTOF, OTUD1, PHLDA2, PIM2, PIM3, PLAC8, PMAIP1, PNRC1, PTX3, RAB38, RBM11, RGS1, SAT1, SBSN, SCN1B, SH2D3A, SHISA2, SLC15A3, SLC22A1, SLC2A3, SLC32A1, SLC7A7, SLC8A2, SOCS1, SOCS2, SOCS3, SOX8, SULT1B1, SYNPO2, TAFA2, TENT5A, THAP2, TLCD1, TMEM132A, TMEM88, TNF, TNFSF9, TRIM22, TRIM74, TSLP, TSPAN13, UBE2E1, UNC93B1, UPB1, XBP1, XCL1, ZC3H12A
Column: mmc1.xlsx-4h_upregulated_genes-C_albicans_R_oryzae_shared_genes; mmc1.xlsx-4h_upregulated_genes-Unnamed_46

Genes (108): ABCG2, ACOT11, ACP5, ADORA2B, ALCAM, ALDH1A1, APOC1, ARHGAP10, ARHGAP22, ARL15, ARMC9, ASRGL1, ATP6AP1, AVPI1, CALU, CCDC88A, CCN3, CD109, CD180, CD9, CENPW, CEP295NL, CLEC12A, COL8A2, COLEC12, CTDSPL, DAGLA, DCSTAMP, DHRS9, DMBX1, DTNA, EPAS1, FABP3, FAIM, FAM20C, FBP1, FGD6, FLRT2, FUCA1, G6PD, GDF15, GPAT3, GPNMB, GREM1, GRN, GSR, GTF2IRD1, HACD1, HEXB, HOMER3, HS3ST2, HSD17B4, KANK2, KCNJ5, KCP, KIAA0319, KIAA0930, LIPA, LMNA, LPL, LRFN4, LRP3, ME1, MFAP5, MITF, MREG, NCEH1, NCR3LG1, OSBPL1A, PCDHGC3, PDK4, PI4K2A, PLD3, PPARG, PRDX1, PRSS21, RASAL2, RNF130, SCARB1, SCIN, SCUBE1, SERPINE1, SH3BP4, SHB, SLC26A11, SLC29A3, SLC38A6, SLC47A1, SLC49A3, SLC5A3, SLCO4C1, SPRY2, ST14, ST3GAL6, STARD13, TIMP2, TKTL1, TM4SF19, TMEM255A, TNFSF14, TNS1, TSPAN4, UCHL1, VAT1, VWA5A, VWF, WLS, ZNF219
Column: mmc1.xlsx-24h_upregulated_genes-A_fumigatus_unique_genes

Genes (106): ABCG2, ACOT11, ACP5, ADORA2B, ALCAM, ALDH1A1, APOC1, ARHGAP10, ARHGAP22, ARL15, ARMC9, ASRGL1, ATP6AP1, AVPI1, CALU, CCDC88A, CD109, CD180, CD9, CENPW, CEP295NL, CLEC12A, COL8A2, COLEC12, CTDSPL, DAGLA, DCSTAMP, DHRS9, DMBX1, DTNA, EPAS1, FABP3, FAIM, FAM20C, FBP1, FGD6, FLRT2, FUCA1, G6PD, GDF15, GPNMB, GREM1, GRN, GSR, GTF2IRD1, HACD1, HEXB, HOMER3, HS3ST2, HSD17B4, KANK2, KCNJ5, KCP, KIAA0319, KIAA0930, LIPA, LMNA, LPL, LRFN4, LRP3, ME1, MFAP5, MITF, MREG, NCEH1, NCR3LG1, OSBPL1A, PCDHGC3, PDK4, PI4K2A, PLD3, PPARG, PRDX1, PRSS21, RASAL2, RNF130, SCARB1, SCIN, SCUBE1, SERPINE1, SH3BP4, SHB, SLC26A11, SLC29A3, SLC38A6, SLC47A1, SLC49A3, SLC5A3, SLCO4C1, SPRY2, ST14, ST3GAL6, STARD13, TIMP2, TKTL1, TM4SF19, TMEM255A, TNFSF14, TNS1, TSPAN4, UCHL1, VAT1, VWA5A, VWF, WLS, ZNF219
Column: mmc1.xlsx-24h_upregulated_genes-Unnamed_1

Genes (225): ABCA1, ABL2, ACSL1, ADAM9, ADAMDEC1, AK4, ANXA2, ANXA4, ANXA5, APCDD1, AQP9, ARHGAP18, ARHGEF40, ASAH1, ASPH, ATP1B3, ATP6V1A, ATP6V1F, B3GNT8, B4GALT5, BACH1, BCAT1, BHLHE41, BRI3, C3, C5AR1, CAMK1G, CAPG, CCL2, CCL7, CCR1, CCR5, CCRL2, CD63, CEBPB, CES1, CHI3L1, CHST7, CLDN23, COL4A2, CORO1C, COXFA4L3, CPM, CREG1, CSTB, CTSA, CTSB, CTSD, CTSL, CYP1B1, CYP27A1, CYSTM1, DAB2, DNAJC5B, DOCK4, DPYSL3, DRAM1, DYSF, EGR2, EMILIN1, EMP1, ENTHD1, FGR, FNDC3B, FRRS1, FTH1, GAS2L3, GGH, GJA3, GJB2, GK, GLA, GLI3, GLMP, GM2A, GPD2, GSDME, HEBP1, HK2, HMOX1, HSD11B1, HSD3B7, HTRA4, ICAM1, IFI30, IFITM10, IGF2R, IGSF6, IL10, IL1R1, IL1RN, ITGA7, ITGAX, ITGB3, ITGB8, JAKMIP2, KCNE1, KLHDC8B, KMO, KYNU, L1CAM, LACC1, LDHAL6B, LGALS3, LGMN, LHFPL2, LILRB4, LRP12, LY96, LYSET, MAFB, MCEMP1, MCOLN1, MEP1A, MERTK, MET, MFSD2A, MGLL, MGST1, MMP14, MMP19, MMP2, MMP7, MMP9, MPP1, MRAS, MS4A4A, MSC, NCF2, NEK6, NIBAN2, NID1, NINJ1, NLN, NOTCH3, NPC2, NPL, NQO1, NRP1, NRP2, NUPR1, OAF, OLIG1, OLIG2, OPLAH, OSGIN1, P2RX4, P2RX7, PAPLN, PAPSS2, PDE4DIP, PGD, PHF24, PIR, PLA2G7, PLAU, PLBD2, PLD1, PLPP3, PMP22, PNKD, PPM1H, PRKAG3, PTPRE, PXDC1, RAB20, RAD51AP1, RAI14, RASGEF1B, RBM47, RDX, RENBP, RGL1, RNF13, RRAGD, RUSC2, S100A11, SCARB2, SDC1, SDC2, SDS, SDSL, SEMA3C, SH3BP5, SH3PXD2B, SIGLEC15, SIPA1L2, SIRPA, SLAMF7, SLC12A8, SLC15A3, SLC1A3, SLC22A15, SLC31A1, SLC36A1, SLC41A2, SLC43A3, SLC7A11, SPIRE1, SPRED1, SRC, STAC, STON2, TALDO1, TBC1D2, TCEAL9, TDO2, TDRD6, TMEM121B, TMEM163, TMEM38B, TNS3, TRIM36, TUBB6, TXN, UAP1L1, VIM, VMP1, WDFY3, WNK2, XCR1, ZC3H12C, ZFYVE16, ZNF438, ZNF697
Column: mmc1.xlsx-24h_upregulated_genes-A_fumigatus_C_albicans_shared_genes

Genes (227): ABCA1, ABL2, ACSL1, ADAM9, ADAMDEC1, AK4, ANXA2, ANXA4, ANXA5, APCDD1, AQP9, ARHGAP18, ARHGEF40, ASAH1, ASPH, ATP1B3, ATP6V1A, ATP6V1F, B3GNT8, B4GALT5, BACH1, BCAT1, BHLHE41, BRI3, C3, C5AR1, CAMK1G, CAPG, CCL2, CCL7, CCR1, CCR5, CCRL2, CD63, CEBPB, CES1, CHI3L1, CHST7, CLDN23, COL4A2, CORO1C, COXFA4L3, CPM, CREG1, CSTB, CTSA, CTSB, CTSD, CTSL, CYP1B1, CYP27A1, CYSTM1, DAB2, DNAJC5B, DOCK4, DPYSL3, DRAM1, DYSF, EGR2, EMILIN1, EMP1, ENTHD1, FGR, FNDC3B, FRRS1, FTH1, GAS2L3, GGH, GJA3, GJB2, GK, GLA, GLI3, GLMP, GM2A, GPD2, GSDME, HEBP1, HK2, HMOX1, HSD11B1, HSD3B7, HTRA4, ICAM1, IFI30, IFITM10, IGF2R, IGSF6, IL10, IL1R1, IL1RN, ITGA7, ITGAX, ITGB3, ITGB8, JAKMIP2, KCNE1, KLHDC8B, KMO, KYNU, L1CAM, LACC1, LDHAL6B, LGALS3, LGMN, LHFPL2, LILRB4, LRP12, LY96, LYSET, MAFB, MCEMP1, MCOLN1, MEP1A, MERTK, MET, MFSD2A, MGLL, MGST1, MMP14, MMP19, MMP2, MMP7, MMP9, MPP1, MRAS, MS4A4A, MSC, NCF2, NEK6, NIBAN2, NID1, NINJ1, NLN, NOTCH3, NPC2, NPL, NQO1, NRP1, NRP2, NUPR1, OAF, OLIG1, OLIG2, OPLAH, OSGIN1, P2RX4, P2RX7, PAPLN, PAPSS2, PDE4DIP, PGD, PHF24, PIR, PLA2G7, PLAU, PLBD2, PLD1, PLPP3, PMP22, PNKD, PPM1H, PRKAG3, PTPRE, PXDC1, RAB20, RAD51AP1, RAI14, RASGEF1B, RBM47, RDX, RENBP, RGL1, RNF13, RRAGD, RUSC2, S100A11, SCARB2, SDC1, SDC2, SDS, SDSL, SEMA3C, SH3BP5, SH3PXD2B, SIGLEC15, SIPA1L2, SIRPA, SLAMF7, SLC12A8, SLC15A3, SLC1A3, SLC22A15, SLC30A4-AS1, SLC31A1, SLC36A1, SLC41A2, SLC43A3, SLC7A11, SOD2, SPIRE1, SPRED1, SRC, STAC, STON2, TALDO1, TBC1D2, TCEAL9, TDO2, TDRD6, TMEM121B, TMEM163, TMEM38B, TNS3, TRIM36, TUBB6, TXN, UAP1L1, VIM, VMP1, WDFY3, WNK2, XCR1, ZC3H12C, ZFYVE16, ZNF438, ZNF697
Column: mmc1.xlsx-24h_upregulated_genes-Unnamed_10

Genes (57): ADM, ANKRD29, ATF3, ATP6V1B2, B3GNT5, BAALC, BCL2A1, C22orf42, CBS, CDKN1A, CDKN2B, CXCL2, CXCL3, CXCL8, DNAJB5, DUSP10, FAM216B, FNIP2, FTL, GEM, GNPDA1, GPRC5A, HSD17B14, IL36RN, KLF10, LAMP1, MAFF, MMP1, MNMIP1, NCS1, NEU1, NEU4, NRIP3, PI3, PIM3, PLIN2, PPIF, PPP1R15A, PROS1, PTGR1, RAB3IL1, RAB42, RET, RHBDL2, S1PR3, SDC4, SDCBP, SERPINB2, SGK1, SLC3A2, SOWAHC, SPHK1, SPINK1, STARD8, STRIP2, TFRC, TXNRD1
Column: mmc1.xlsx-24h_upregulated_genes-A_fumigatus_C_albicans_R_oryzae_shared_genes

Genes (58): ADM, ANKRD29, ATF3, ATP6V1B2, B3GNT5, BAALC, BCL2A1, C22orf42, CBS, CDKN1A, CDKN2B, CXCL2, CXCL3, CXCL8, DNAJB5, DUSP10, FAM216B, FNIP2, FTL, GEM, GNPDA1, GPRC5A, HSD17B14, IL36RN, KLF10, LAMP1, MAFF, METTL9, MMP1, MNMIP1, NCS1, NEU1, NEU4, NRIP3, PI3, PIM3, PLIN2, PPIF, PPP1R15A, PROS1, PTGR1, RAB3IL1, RAB42, RET, RHBDL2, S1PR3, SDC4, SDCBP, SERPINB2, SGK1, SLC3A2, SOWAHC, SPHK1, SPINK1, STARD8, STRIP2, TFRC, TXNRD1
Column: mmc1.xlsx-24h_upregulated_genes-Unnamed_19

Genes (25): A2ML1, APOE, ATP6V0C, ATP6V0D2, CLEC1B, COL22A1, CYP1A1, HAMP, HSPB1, LEP, MAPK6, MELTF, NMB, NPR3, OTOA, PCSK6, PHLDA3, PHLDB1, RHEB, SNAPC1, SPARC, SQSTM1, TDP2, TMEM70, TNFRSF12A
Column: mmc1.xlsx-24h_upregulated_genes-A_fumigatus_R_oryzae_shared_genes; mmc1.xlsx-24h_upregulated_genes-Unnamed_28

Genes (837): AANAT, ABCB5, ABCD1, ABCG1, ABHD17C, ABTB2, ACAN, ACOD1, ACOT9, ACP2, ACSL4, ACSL5, ACVR1B, ACVRL1, ADA, ADAM19, ADAMTS14, ADAMTS17, ADAMTS2, ADAP2, ADGRA2, ADGRB1, ADGRE1, ADGRE2, ADPRH, ADTRP, AGPAT4, AGRN, AGTRAP, AHR, AIM2, AKT1S1, ALAS1, ALDH3B1, ALOX15B, ALPK1, AMPD3, ANK3, ANKRD22, ANKRD66, ANOS1, ANXA10, AP5B1, APOBEC3A, APOBEC3B, APOL1, APOL2, APOL3, APOL4, APOL6, APP, ARHGAP31, ARHGEF10L, ARHGEF11, ARL11, ARL8B, ARRDC4, ARSB, ART3, ASAP1, ASAP2, ASPHD2, ATF5, ATOSB, ATOX1, ATP10B, ATP13A3, ATP1B1, ATP2C1, ATP6V1H, B4GALNT1, BASP1, BATF, BATF2, BATF3, BAZ1A, BCAS1, BCL2L14, BCL3, BCL6, BHLHE40, BLVRA, BMAL2, BNIP5, BST2, BTBD19, C1QA, C1QB, C1QC, C1QTNF1, C1R, C1S, C2, C2CD4A, C2CD4B, C3AR1, C9orf72, CACNA1A, CALHM6, CARD6, CASP4, CASP7, CATIP, CAVIN4, CC2D2A, CCDC170, CCDC200, CCL1, CCL13, CCL19, CCL8, CCM2L, CCNA1, CCSER1, CD14, CD163, CD209, CD274, CD300E, CD300LF, CD38, CD40, CD44, CD80, CD82, CD93, CDC42EP2, CDC42EP4, CDCP1, CDH1, CDK14, CDS1, CDYL2, CEACAM1, CEACAM3, CEMIP, CEP112, CEP15, CETP, CFAP58, CFLAR, CGAS, CH25H, CHI3L2, CHMP5, CHST15, CHST2, CIMAP1B, CISH, CKAP4, CLEC4E, CLEC4G, CLEC5A, CLEC6A, CLGN, CLIC1, CLIC4, CLIP1, CLMN, CMKLR1, CMPK2, CMTM8, CNGB1, CNP, CNTLN, COL1A2, COL6A5, COX6B2, CP, CPD, CPXM1, CR1L, CRACD, CRISPLD2, CRLF2, CSF1, CSF2, CSF2RA, CSF2RB, CTNNA1, CTNND2, CTSC, CTSH, CTSZ, CTTNBP2NL, CXCL10, CXCL12, CXCL16, CXCL9, CYB5R2, CYP19A1, CYP2J2, CYP7B1, CYRIA, DAB2IP, DAPK1, DCPH1, DDX60, DDX60L, DEFB1, DENND5A, DEPP1, DHX58, DLEU7, DLL1, DMXL2, DNAH17, DNAJC3, DNAJC6, DNER, DOCK1, DOK3, DRC4, DSE, DTX2, DTX3L, DUOX2, DUOXA2, DUSP3, DUSP5, DUSP6, EBI3, EDEM2, EDN1, EHD2, EHF, EIF2AK2, EMILIN2, ENPP2, ENPP3, ENPP7, ENTPD7, EPB41L3, EPHA2, EPSTI1, EREG, ETV5, ETV7, F3, FAAH2, FAM110B, FAM114A1, FAM135B, FAM151B, FAP, FAR2, FAS, FBXO39, FBXO6, FCAR, FCER1G, FCER2, FCGR1A, FCGR2A, FCGR3A, FCRL4, FERMT2, FEZ1, FFAR2, FFAR3, FGF2, FHAD1, FHDC1, FJX1, FLOT1, FLT1, FLVCR2, FMN1, FMNL2, FOXP3, FPR1, FPR2, FRMD3, FSCN1, FSD1L, FURIN, FZD5, GABRR2, GAL3ST2, GALNT6, GAS6, GATA2, GBA1, GBP1, GBP2, GBP3, GBP4, GBP5, GBP6, GBP7, GCH1, GFAP, GGT5, GLDC, GLIPR2, GLIS3, GLRX, GLT1D1, GLUL, GNA15, GNB4, GNG10, GNS, GPC5, GPR137B, GPR161, GPR68, GPR84, GRAMD1A, GREM2, GRIN1, GRINA, GSAP, GSTO1, HAPLN3, HAVCR2, HCAR3, HCK, HCRTR1, HDGFL3, HDX, HECW2, HEG1, HELZ2, HERC5, HERC6, HIF1A, HIP1, HK3, HLX, HM13, HMSD, HNMT, HPD, HPN, HPSE, HRH1, HS3ST1, HS3ST3A1, HS3ST3B1, HTRA3, IDO1, IDO2, IER3, IFI16, IFI35, IFI44, IFI44L, IFI6, IFIH1, IFIT1, IFIT2, IFIT3, IFIT5, IFITM1, IFITM3, IFNAR1, IFNGR2, IGF2BP2, IGF2BP3, IGFN1, IGLON5, IL12B, IL12RB2, IL13, IL15, IL15RA, IL18, IL18BP, IL1A, IL2, IL22, IL24, IL27, IL2RA, IL31RA, IL3RA, IL4I1, IL6, IL7, ILDR1, IRAK2, IRAK3, IRF1, IRF7, IRF8, IRF9, ISG15, ISG20, ITGA1, ITPRIPL2, JAG1, JAK2, JPH4, KCNE5, KCNJ15, KCNJ2, KCNK13, KCNMB1, KCNN1, KCNN4, KCNQ4, KCTD12, KIAA0040, KIFC3, KL, KLF6, KLHDC7B, KREMEN1, KRT23, LACTB, LAD1, LAG3, LAIR1, LAMB3, LAMP3, LAP3, LCP2, LDLRAD3, LEPROT, LGALS1, LGALS3BP, LHFPL6, LILRA1, LILRA2, LILRA5, LILRA6, LILRB1, LILRB2, LILRB3, LILRB5, LIMK2, LIMS1, LIPM, LMNB1, LPAR1, LRG1, LRRC18, LRRC25, LRRC3, LRRC31, LRRC32, LRRC38, LRRK2, LSS, LTBP2, LTBR, LY6E, LYN, MAB21L3, MACC1, MAMLD1, MAOA, MAP1A, MAP3K20, MAP3K8, MAP7, MAPK11, MARCO, MB21D2, MCOLN2, MCTP1, MCTP2, MDK, MEFV, MEIS3, MELK, MEOX1, MLKL, MN1, MOB3B, MOV10, MPP3, MPZL1, MS4A6E, MS4A7, MSANTD3, MSR1, MT1E, MT1F, MT1G, MT1X, MT2A, MTF1, MTHFD2, MUC1, MVP, MX1, MX2, MXD1, MYBPH, MYO10, MYO1B, MYO1G, MYO7A, MYO7B, MYOF, NABP1, NAMPT, NAV3, NBN, NCF1, NDP, NDST1, NECTIN2, NEFH, NEURL3, NEXN, NHSL3, NICOL1, NIM1K, NIPAL4, NMI, NMNAT2, NOD2, NOL3, NPC1, NPFFR1, NPR1, NPTN, NR1H3, NR6A1, NRN1, NRXN2, NTSR1, NUCB1, NXPH4, OAS1, OAS2, OAS3, OASL, OCSTAMP, OLFML2B, OSCAR, OSGIN2, P2RX2, P2RY14, P2RY6, P4HA2, PANX1, PANX2, PAPSS1, PARP11, PARP12, PARP14, PARP9, PDCD1LG2, PDE4A, PDE4B, PDLIM4, PDLIM7, PDPN, PDSS1, PERM1, PFKFB3, PID1, PIK3AP1, PILRA, PIM1, PITPNA, PLA1A, PLA2G4A, PLAUR, PLCB4, PLEK, PLEKHN1, PLEKHO2, PLGRKT, PLIN3, PLOD2, PLSCR1, PLSCR2, PLSCR4, PLTP, PLXNC1, PML, PNPLA1, PPP1R17, PPP1R3B, PRDM16, PRG4, PRLR, PROCR, PRR16, PRRG1, PSD3, PSMA6, PSMB9, PSME2, PSTPIP2, PTAFR, PTGIR, PTPN1, PTPN12, PTX3, PXT1, QPCT, QSOX1, RAB13, RAB31, RAB39A, RALB, RAPGEF2, RAPH1, RARRES1, RASSF4, RASSF8, RCN1, RELB, RETN, RFX2, RGS1, RHBDF2, RHEBL1, RHOU, RHOV, RIGI, RIN2, RIPK2, RIPOR3, RMI2, RNF144B, RNF19B, RNF213, ROBO1, ROM1, RP2, RSAD2, RSPO3, RTN2, RTN4RL2, RTP4, S100A12, S100A2, S100A8, S100A9, S1PR2, SAMD4A, SAMD9, SAMD9L, SASH1, SBF2, SBNO2, SCARF1, SCG3, SCG5, SDC3, SECTM1, SEMA3F, SEMA4A, SEMA6B, SEPTIN10, SERPINA1, SERPINB9, SERPING1, SGMS1, SGPP2, SHISAL1, SHOC1, SHTN1, SIGLEC1, SIGLEC10, SIGLEC12, SIGLEC14, SIGLEC16, SIGLEC9, SLAMF8, SLAMF9, SLC11A1, SLC11A2, SLC16A10, SLC1A2, SLC22A4, SLC24A3, SLC25A24, SLC26A9, SLC27A2, SLC2A6, SLC30A1, SLC30A4, SLC31A2, SLC39A1, SLC39A11, SLC39A8, SLC43A2, SLC4A8, SLC5A4, SLC68A1, SLC6A9, SLC7A7, SLC8A3, SLC9A4, SLCO2B1, SLCO5A1, SLPI, SMCO2, SMCO4, SMOX, SMPDL3A, SMTNL1, SNX10, SNX9, SOX5, SP110, SPACA6, SPAG6, SPATC1, SPATS2L, SPP1, SPPL2A, SPRED2, SPSB1, SQOR, SSTR2, ST3GAL1, ST8SIA1, STAP2, STAT1, STAT2, STEAP1, STEAP1B, STEAP3, STK3, STOM, STX11, SUCNR1, SUSD6, SYNPO2, SYT8, SYTL4, TAF4B, TANK, TAP2, TBC1D16, TBC1D9, TBK1, TBX3, TCAF2, TCF7L2, TCHH, TCN2, TDRD7, TDRD9, TFEC, TFPI2, TGFA, TGM2, TIFA, TIMP1, TJP2, TLR1, TLR2, TLR3, TLR4, TLR8, TMEM106A, TMEM132A, TMEM140, TMEM150B, TMEM150C, TMEM200A, TMEM255B, TMEM26, TMEM51, TMEM54, TMEM92, TMT1B, TMTC1, TNFAIP2, TNFAIP6, TNFRSF1B, TNFRSF4, TNFRSF8, TNFRSF9, TNFSF10, TNFSF13B, TNIP1, TNIP3, TOM1, TOR4A, TPM4, TRAF3IP2, TRAFD1, TREM1, TREML2, TREML4, TRIM21, TRIM22, TRIM25, TRIM69, TRIP10, TRPA1, TRPM2, TSHZ3, TSPAN13, TTC7B, TUBA1C, TYMP, UBE2D1, UBE2J1, UBE2L6, UGCG, UPB1, UPK3B, USP18, USP32, USP6NL, VAC14, VAMP5, VASP, VAV1, VAV3, VCAM1, VCAN, VDR, VEGFA, VNN2, VPS37C, VPS9D1, VSIG10L, WARS1, WDFY1, WIPI1, WNT5A, XAF1, XIRP1, XKR7, XRN1, ZBTB17, ZDHHC19, ZEB2, ZFPM2, ZNF366, ZNF469, ZNRF1, ZNRF2, ZSWIM4
Column: mmc1.xlsx-24h_upregulated_genes-C_albicans_unique_genes

Paper: PMC8039545 (part 1 of 2)
